Paper: PMC3237008
Source: Rummagene, which extracts columns of genes from supplementary tables. Genes are given as human symbols even where the study used another organism, and not in the table's order.

Column: v1.xml-Table_1-Gene
Genes (5): FMR1, GABRB3, PTEN, RELN, SHANK3
